Source: Rummagene, which extracts columns of genes from supplementary tables. Genes are given as human symbols even where the study used another organism, and not in the table's order.

Genes (106): TEX35 HOXD10 NELL2 IKZF2 CDCA7L PRSS12 STC1 CLSTN2 TNIK STMN2 SCN3A ADAM12 SLC6A15 ST8SIA2 KCNH5 FRAS1 DOCK9 HS3ST2 GEM PALM2AKAP2 SERTM2 VGF SORCS1 LRRN4 VEGFC OLFM3 C3AR1 GPR158 PTPN14 BAALC NRN1 GRPR TAFA4 SCG3 ST6GAL2 RD3 MCUB SPATS1 IL13RA2 MRGPRF HTRA1 TPBGL CPE TSPAN7 HUNK ATP11A GABRA4 UNC13A NFKBIE OR1F1 PROX1 PELI2 MARCHF3 RUNDC3A OR2G2 FLRT2 ITGA11 CHRM3 SLC38A11 CDH10 NMNAT2 AHR PLEKHH2 UNC79 MYO10 TCEAL2 TRPA1 INA NLRC4 DMP1 CHRNB2 CAPN6 HLA-DRB1 S100A16 GABRQ H2BC3 NECTIN3 RNF152 HTN1 TMEM255A SHTN1 COL4A5 NEFH NEDD9 ENPP2 RIMBP3B SIX3 ACTA2 SGK1 LINGO4 GPC3 ITGA4 TRIM59 IBSP SLAMF9 THBS2 OTULINL MSX2 GSTA3 KIRREL1 ST8SIA4 TES STMN1 SEL1L3 DPYSL5 CDK15
Column: 41416_2019_669_MOESM8_ESM.xls-Table_S1-Gene_symbol
Caption: previously shown that stathmin levels are important for the migration and invasion phenotype of neuroblastoma.9,**1**  Suppl Table 1

Paper: PMC7000740
